Paper: PMC12631468
Source: Rummagene, which extracts columns of genes from supplementary tables. Genes are given as human symbols even where the study used another organism, and not in the table's order.

Column: fphar-16-1697460.nxml-TABLE_1-Gene
Genes (15): AGT, HAO1, DUX4, APOC3, TRPV1, NRARP, KRAS, TTR, TMPRSS6, HSD17B13, ALAS1, PCSK9, IL6R, LDHA, CCN2
